Gene lists read by software from the paper's tables and supplementary files (Rummagene). Names were converted to human gene symbols, whatever the organism studied; row order is not kept.

Genes (18): TIMM10B, AIFM1, ROMO1, PRPF6, TIMM29, MTX2, TIMM10, PAM16, AGK, TOMM22, TOMM6, TIMM9, TIMM23, TOMM20, MIA, TIMM50, MTSS1, TOMM7
Column: life-11-00432.nxml--Pathway
Caption: of mitochondria, these multistep protein translocation pathways involve numerous protein complexes (Figure 1 and **Table 1**)  Structure and function of subunits of the mitochondrial translocase complexes in humans and their yeast counterpartsTOMTOM22TOM5TOM6TOM7ReceptorsTOM20SAMMTX1 and MTX3MTX2MIMUnknownMIAALRCytochrome C/ETCAIFTIM23/PresequenceROMO1TIM23MOTOR ComplexTIM23TIM50PAM ComplexmtHSP70 (Mortalin)DNAJC15 and DNAJC19TIM16GrpEL1/2TIM22/CarrierTIM29AGKTIM9TIM10ATIM10B-OXA Pathway

Paper: PMC8151517
